Paper: PMC9353148 (part 2 of 2)
Source: Rummagene, which extracts columns of genes from supplementary tables. Genes are given as human symbols even where the study used another organism, and not in the table's order.

Column: bloodBLD2022015601-suppl1.xlsx-Sheet1-Unnamed_97; 10.1182-2022015601_bloodbld2022015601-suppl1.xlsx-Sheet1-Unnamed_97
Caption: Click here for additional data file
Genes (12): ATAD3C CAPNS2 DENND2C RPUSD2 FAAP20 TAP1 TMEM131L MNDA LGALS9B SLC25A35 CPA3 ATP1A1

Column: bloodBLD2022015601-suppl1.xlsx-Sheet1-Unnamed_98; 10.1182-2022015601_bloodbld2022015601-suppl1.xlsx-Sheet1-Unnamed_98
Caption: Click here for additional data file
Genes (9): MT4 FNDC7 TAP2 MPZ ATP1A2 ATAD3C TRIM2 CPB1 TUBGCP4

Column: bloodBLD2022015601-suppl1.xlsx-Sheet1-Unnamed_99; 10.1182-2022015601_bloodbld2022015601-suppl1.xlsx-Sheet1-Unnamed_99
Caption: Click here for additional data file
Genes (9): UBL4B TTLL10 CPN2 EHD4 TNFSF12-TNFSF13 GPT2 ATP1A4 TAPBP MTX1

Column: bloodBLD2022015601-suppl1.xlsx-Sheet1-Unnamed_100; 10.1182-2022015601_bloodbld2022015601-suppl1.xlsx-Sheet1-Unnamed_100
Caption: Click here for additional data file
Genes (12): ABCC11 RNASEK POTEE NPHP4 HIPK1 CPOX DUOX2 TTLL10 TCF19 MUC1 SLC7A11 ATP1B1

Column: bloodBLD2022015601-suppl1.xlsx-Sheet1-Unnamed_101; 10.1182-2022015601_bloodbld2022015601-suppl1.xlsx-Sheet1-Unnamed_101
Caption: Click here for additional data file
Genes (9): ANKRD30BL NKD1 ATP2B4 MYEF2 NPHP4 PPP1R11 CRYGS MYOC NOCT

Column: bloodBLD2022015601-suppl1.xlsx-Sheet1-Unnamed_102; 10.1182-2022015601_bloodbld2022015601-suppl1.xlsx-Sheet1-Unnamed_102
Caption: Click here for additional data file
Genes (9): TNF NDUFS2 FAM149A NDUFAF1 ATP5PB AKNAD1 RSPRY1 CSTA TBC1D26

Column: bloodBLD2022015601-suppl1.xlsx-Sheet1-Unnamed_103; 10.1182-2022015601_bloodbld2022015601-suppl1.xlsx-Sheet1-Unnamed_103
Caption: Click here for additional data file
Genes (10): FBXW10B MAGI3 CTNNB1 ATP6V0B NUSAP1 FBXO8 NHLH1 C1orf174 SLC35G6 MYLK3

Column: bloodBLD2022015601-suppl1.xlsx-Sheet1-Unnamed_104; 10.1182-2022015601_bloodbld2022015601-suppl1.xlsx-Sheet1-Unnamed_104
Caption: Click here for additional data file
Genes (12): CCDC102A C1orf174 TNXB CX3CR1 TAFA3 AVPR1B NIT1 EMC4 LRRC75A KLHL17 CFC1B RNF222

Column: bloodBLD2022015601-suppl1.xlsx-Sheet1-Unnamed_105; 10.1182-2022015601_bloodbld2022015601-suppl1.xlsx-Sheet1-Unnamed_105
Caption: Click here for additional data file
Genes (11): KLHL17 TMEM240 INTU EEIG2 MZT2A CYP8B1 SPTBN5 VARS1 ADGRB2 NPR1 ABCC12

Column: bloodBLD2022015601-suppl1.xlsx-Sheet1-Unnamed_106; 10.1182-2022015601_bloodbld2022015601-suppl1.xlsx-Sheet1-Unnamed_106
Caption: Click here for additional data file
Genes (12): BCL9 DAG1 NTRK1 ARFIP1 C16orf78 GRAPL TMEM52 TMEM240 CTDSPL2 ZNF165 SYPL2 POTEF

Column: bloodBLD2022015601-suppl1.xlsx-Sheet1-Unnamed_107; 10.1182-2022015601_bloodbld2022015601-suppl1.xlsx-Sheet1-Unnamed_107
Caption: Click here for additional data file
Genes (9): TMEM52 TRIM26 DGKG PDLIM3 AGRN CYB561D1 BGLAP DDR2 KLF13

Column: bloodBLD2022015601-suppl1.xlsx-Sheet1-Unnamed_108; 10.1182-2022015601_bloodbld2022015601-suppl1.xlsx-Sheet1-Unnamed_108
Caption: Click here for additional data file
Genes (11): PPM1J KRABD5 BMP8B GPR153 SACK1G AGRN DUOX1 ZNF184 NOAZFP DAZL PBX1

Column: bloodBLD2022015601-suppl1.xlsx-Sheet1-Unnamed_109; 10.1182-2022015601_bloodbld2022015601-suppl1.xlsx-Sheet1-Unnamed_109
Caption: Click here for additional data file
Genes (10): C1QTNF12 BRDT DLG1 PFDN2 SNX20 GPR153 SPOCK3 ZSCAN26 MYBPHL MAGEL2

Column: bloodBLD2022015601-suppl1.xlsx-Sheet1-Unnamed_110; 10.1182-2022015601_bloodbld2022015601-suppl1.xlsx-Sheet1-Unnamed_110
Caption: Click here for additional data file
Genes (11): SLC6A17 HES5 ZKSCAN8 BEAN1 DNASE1L3 PIGC EVPLL C1QA C1QTNF12 AADAT DLL4

Column: bloodBLD2022015601-suppl1.xlsx-Sheet1-Unnamed_111; 10.1182-2022015601_bloodbld2022015601-suppl1.xlsx-Sheet1-Unnamed_111
Caption: Click here for additional data file
Genes (8): ZSCAN9 GASK1B INO80 LGALS9C C1QB HES5 PI4KB DOCK3

Column: bloodBLD2022015601-suppl1.xlsx-Sheet1-Unnamed_112; 10.1182-2022015601_bloodbld2022015601-suppl1.xlsx-Sheet1-Unnamed_112
Caption: Click here for additional data file
Genes (7): CPNE2 DRD3 RNF207 ASIC5 PKLR PPP1R14D C1QC

Column: bloodBLD2022015601-suppl1.xlsx-Sheet1-Unnamed_113; 10.1182-2022015601_bloodbld2022015601-suppl1.xlsx-Sheet1-Unnamed_113
Caption: Click here for additional data file
Genes (10): RNF207 GALNT7 HES3 PRRC2A PRRX1 DUSP7 BCL2L15 C4BPA MTMR10 ADGRG5

Column: bloodBLD2022015601-suppl1.xlsx-Sheet1-Unnamed_114; 10.1182-2022015601_bloodbld2022015601-suppl1.xlsx-Sheet1-Unnamed_114
Caption: Click here for additional data file
Genes (9): BAG6 CLDN22 PRSS54 HES3 DVL3 POU2F1 C4BPB RNF223 ZNF770

Column: bloodBLD2022015601-suppl1.xlsx-Sheet1-Unnamed_115; 10.1182-2022015601_bloodbld2022015601-suppl1.xlsx-Sheet1-Unnamed_115
Caption: Click here for additional data file
Genes (8): C8A HAUS2 PCDH18 CES5A PPOX ECT2 RNF223 GPANK1

Column: bloodBLD2022015601-suppl1.xlsx-Sheet1-Unnamed_117; 10.1182-2022015601_bloodbld2022015601-suppl1.xlsx-Sheet1-Unnamed_117
Caption: Click here for additional data file
Genes (7): CNEP1R1 PSMB4 DNAJC17 CACNA1E EHHADH OTUD4 ABHD16A

Column: bloodBLD2022015601-suppl1.xlsx-Sheet1-Unnamed_118; 10.1182-2022015601_bloodbld2022015601-suppl1.xlsx-Sheet1-Unnamed_118
Caption: Click here for additional data file
Genes (8): NBPF6 NOP10 EIF4A2 ANKRD65 DCHS2 CACNA1S PSMD4 SLC39A7

Column: bloodBLD2022015601-suppl1.xlsx-Sheet1-Unnamed_119; 10.1182-2022015601_bloodbld2022015601-suppl1.xlsx-Sheet1-Unnamed_119
Caption: Click here for additional data file
Genes (8): HSD17B8 KCNJ18 HPF1 EIF4G1 NSMCE3 CAPN2 ANKRD65 PEX19

Column: bloodBLD2022015601-suppl1.xlsx-Sheet1-Unnamed_121; 10.1182-2022015601_bloodbld2022015601-suppl1.xlsx-Sheet1-Unnamed_121
Caption: Click here for additional data file
Genes (6): LARP1B EPHB1 RFX5 NELFE CAPZB PAK6

Column: bloodBLD2022015601-suppl1.xlsx-Sheet1-Unnamed_122; 10.1182-2022015601_bloodbld2022015601-suppl1.xlsx-Sheet1-Unnamed_122
Caption: Click here for additional data file
Genes (8): SPMIP8 LST1 NEIL3 EPHB3 KNL1 TMEM278 CASP9 RGS4

Column: bloodBLD2022015601-suppl1.xlsx-Sheet1-Unnamed_123; 10.1182-2022015601_bloodbld2022015601-suppl1.xlsx-Sheet1-Unnamed_123
Caption: Click here for additional data file
Genes (9): CASQ1 RIT1 FBXW7 ETV5 TMEM278 FNDC10 TVP23C-CDRT4 AVEN H4C9

Column: bloodBLD2022015601-suppl1.xlsx-Sheet1-Unnamed_124; 10.1182-2022015601_bloodbld2022015601-suppl1.xlsx-Sheet1-Unnamed_124
Caption: Click here for additional data file
Genes (8): TMEM144 HDIP1 MECOM H2AC13 FNDC10 ATP10A RORC CASQ2

Column: bloodBLD2022015601-suppl1.xlsx-Sheet1-Unnamed_125; 10.1182-2022015601_bloodbld2022015601-suppl1.xlsx-Sheet1-Unnamed_125
Caption: Click here for additional data file
Genes (6): RUNX3 RPS27 FANCD2 GJD2 TMA16 H2AC15

Column: bloodBLD2022015601-suppl1.xlsx-Sheet1-Unnamed_126; 10.1182-2022015601_bloodbld2022015601-suppl1.xlsx-Sheet1-Unnamed_126
Caption: Click here for additional data file
Genes (6): H2AC14 STARD9 RXRG FBLN2 UFSP2 CD1A

Column: bloodBLD2022015601-suppl1.xlsx-Sheet1-Unnamed_127; 10.1182-2022015601_bloodbld2022015601-suppl1.xlsx-Sheet1-Unnamed_127
Caption: Click here for additional data file
Genes (7): CD1B FGF12 S100A1 VPS18 CDK11A H2AC16 MAML3

Column: bloodBLD2022015601-suppl1.xlsx-Sheet1-Unnamed_128; 10.1182-2022015601_bloodbld2022015601-suppl1.xlsx-Sheet1-Unnamed_128
Caption: Click here for additional data file
Genes (8): CD1C SLC35E2B FHIT DDX60 S100A2 CDK11A SQOR H2AC6

Column: bloodBLD2022015601-suppl1.xlsx-Sheet1-Unnamed_129; 10.1182-2022015601_bloodbld2022015601-suppl1.xlsx-Sheet1-Unnamed_129
Caption: Click here for additional data file
Genes (7): SLC35E2B CD1D ZNF106 S100A3 FLNB H2AC4 CDKN2AIP

Column: bloodBLD2022015601-suppl1.xlsx-Sheet1-Unnamed_130; 10.1182-2022015601_bloodbld2022015601-suppl1.xlsx-Sheet1-Unnamed_130
Caption: Click here for additional data file
Genes (5): H2AC17 S100A4 CD1E AFG2B GAP43

Column: bloodBLD2022015601-suppl1.xlsx-Sheet1-Unnamed_131; 10.1182-2022015601_bloodbld2022015601-suppl1.xlsx-Sheet1-Unnamed_131
Caption: Click here for additional data file
Genes (6): GATA2 TMEM184C OR4F29 CHAC1 S100A5 CD2

Column: bloodBLD2022015601-suppl1.xlsx-Sheet1-Unnamed_132; 10.1182-2022015601_bloodbld2022015601-suppl1.xlsx-Sheet1-Unnamed_132
Caption: Click here for additional data file
Genes (7): H2BC13 CD247 S100A6 LRP2BP GBE1 OR4F29 KATNBL1

Column: bloodBLD2022015601-suppl1.xlsx-Sheet1-Unnamed_133; 10.1182-2022015601_bloodbld2022015601-suppl1.xlsx-Sheet1-Unnamed_133
Caption: Click here for additional data file
Genes (6): CD5L PDGFC GHSR H2BC15 WDR76 S100A7

Column: bloodBLD2022015601-suppl1.xlsx-Sheet1-Unnamed_134; 10.1182-2022015601_bloodbld2022015601-suppl1.xlsx-Sheet1-Unnamed_134
Caption: Click here for additional data file
Genes (6): GLB1 S100A8 TNFRSF8 FSTL5 H2BC14 TMEM62

Column: bloodBLD2022015601-suppl1.xlsx-Sheet1-Unnamed_135; 10.1182-2022015601_bloodbld2022015601-suppl1.xlsx-Sheet1-Unnamed_135
Caption: Click here for additional data file
Genes (5): CD34 STOX2 SEMA6D GNAI2 S100A9

Column: bloodBLD2022015601-suppl1.xlsx-Sheet1-Unnamed_136; 10.1182-2022015601_bloodbld2022015601-suppl1.xlsx-Sheet1-Unnamed_136
Caption: Click here for additional data file
Genes (5): CD48 GNAT1 S100A10 RNF150 SPG11

Column: bloodBLD2022015601-suppl1.xlsx-Sheet1-Unnamed_137; 10.1182-2022015601_bloodbld2022015601-suppl1.xlsx-Sheet1-Unnamed_137
Caption: Click here for additional data file
Genes (6): H2BC9 CD53 ELL3 GOLGA4 PCDH10 S100A11

Column: bloodBLD2022015601-suppl1.xlsx-Sheet1-Unnamed_138; 10.1182-2022015601_bloodbld2022015601-suppl1.xlsx-Sheet1-Unnamed_138
Caption: Click here for additional data file
Genes (6): CD58 CFAP97 GOLGB1 S100A12 TP53TG3C NIPA2

Column: bloodBLD2022015601-suppl1.xlsx-Sheet1-Unnamed_139; 10.1182-2022015601_bloodbld2022015601-suppl1.xlsx-Sheet1-Unnamed_139
Caption: Click here for additional data file
Genes (5): GP5 CDA FNIP2 COXFA4L3 S100A13

Column: bloodBLD2022015601-suppl1.xlsx-Sheet1-Unnamed_140; 10.1182-2022015601_bloodbld2022015601-suppl1.xlsx-Sheet1-Unnamed_140
Caption: Click here for additional data file
Genes (7): GP9 XCL1 SH3RF1 H2BC17 CDIN1 CDC20 TTC34

Column: bloodBLD2022015601-suppl1.xlsx-Sheet1-Unnamed_141; 10.1182-2022015601_bloodbld2022015601-suppl1.xlsx-Sheet1-Unnamed_141
Caption: Click here for additional data file
Genes (7): SDHC XCR1 ZFYVE19 RXFP1 TTC34 CDC42 H3C1

Column: bloodBLD2022015601-suppl1.xlsx-Sheet1-Unnamed_142; 10.1182-2022015601_bloodbld2022015601-suppl1.xlsx-Sheet1-Unnamed_142
Caption: Click here for additional data file
Genes (7): CDKN2C SPCS3 GPR15 H3C4 TP53TG3B SELE FRMD5

Column: bloodBLD2022015601-suppl1.xlsx-Sheet1-Unnamed_143; 10.1182-2022015601_bloodbld2022015601-suppl1.xlsx-Sheet1-Unnamed_143
Caption: Click here for additional data file
Genes (6): H3C3 CD52 SELL DISP2 GPR27 SCOC

Column: bloodBLD2022015601-suppl1.xlsx-Sheet1-Unnamed_144; 10.1182-2022015601_bloodbld2022015601-suppl1.xlsx-Sheet1-Unnamed_144
Caption: Click here for additional data file
Genes (6): CHRFAM7A TRAPPC11 CENPF SELP GPX1 H3C6

Column: bloodBLD2022015601-suppl1.xlsx-Sheet1-Unnamed_145; 10.1182-2022015601_bloodbld2022015601-suppl1.xlsx-Sheet1-Unnamed_145
Caption: Click here for additional data file
Genes (5): GRM2 HHIP RCC1 SHC1 H3C11

Column: bloodBLD2022015601-suppl1.xlsx-Sheet1-Unnamed_146; 10.1182-2022015601_bloodbld2022015601-suppl1.xlsx-Sheet1-Unnamed_146
Caption: Click here for additional data file
Genes (5): SLAMF1 CHI3L1 ARHGAP10 H3C8 GRM7

Column: bloodBLD2022015601-suppl1.xlsx-Sheet1-Unnamed_147; 10.1182-2022015601_bloodbld2022015601-suppl1.xlsx-Sheet1-Unnamed_147
Caption: Click here for additional data file
Genes (6): CENPU CHI3L2 ARHGAP11B GSK3B H3C12 UAP1

Column: bloodBLD2022015601-suppl1.xlsx-Sheet1-Unnamed_148; 10.1182-2022015601_bloodbld2022015601-suppl1.xlsx-Sheet1-Unnamed_148
Caption: Click here for additional data file
Genes (5): GTF2E1 H3C10 DPH6 SPRR1A CHIT1

Column: bloodBLD2022015601-suppl1.xlsx-Sheet1-Unnamed_149; 10.1182-2022015601_bloodbld2022015601-suppl1.xlsx-Sheet1-Unnamed_149
Caption: Click here for additional data file
Genes (6): CCDC32 MAP9 H3C2 GYG1 CHML SPRR1B

Column: bloodBLD2022015601-suppl1.xlsx-Sheet1-Unnamed_150; 10.1182-2022015601_bloodbld2022015601-suppl1.xlsx-Sheet1-Unnamed_150
Caption: Click here for additional data file
Genes (6): KNSTRN HCLS1 LYST SPRR2A JADE1 H4C1

Column: bloodBLD2022015601-suppl1.xlsx-Sheet1-Unnamed_151; 10.1182-2022015601_bloodbld2022015601-suppl1.xlsx-Sheet1-Unnamed_151
Caption: Click here for additional data file
Genes (6): SPRR2B WWC2 CHRM3 HGD H4C4 BMF

Column: bloodBLD2022015601-suppl1.xlsx-Sheet1-Unnamed_152; 10.1182-2022015601_bloodbld2022015601-suppl1.xlsx-Sheet1-Unnamed_152
Caption: Click here for additional data file
Genes (5): H4C6 CHRNB2 HRH1 SHF NAA15

Column: bloodBLD2022015601-suppl1.xlsx-Sheet1-Unnamed_153; 10.1182-2022015601_bloodbld2022015601-suppl1.xlsx-Sheet1-Unnamed_153
Caption: Click here for additional data file
Genes (6): CKS1B SPRR2D HRG ABHD18 H4C12 DUOXA1

Column: bloodBLD2022015601-suppl1.xlsx-Sheet1-Unnamed_154; 10.1182-2022015601_bloodbld2022015601-suppl1.xlsx-Sheet1-Unnamed_154
Caption: Click here for additional data file
Genes (5): SPRR2E CEP44 H4C11 CLCA1 HES1

Column: bloodBLD2022015601-suppl1.xlsx-Sheet1-Unnamed_155; 10.1182-2022015601_bloodbld2022015601-suppl1.xlsx-Sheet1-Unnamed_155
Caption: Click here for additional data file
Genes (6): HTR1F H4C3 CHST14 SPRR2F SETD7 CLCN6

Column: bloodBLD2022015601-suppl1.xlsx-Sheet1-Unnamed_156; 10.1182-2022015601_bloodbld2022015601-suppl1.xlsx-Sheet1-Unnamed_156
Caption: Click here for additional data file
Genes (6): H4C8 CLCNKA SPRR2G SLC25A31 GOLM2 HYAL1

Column: bloodBLD2022015601-suppl1.xlsx-Sheet1-Unnamed_157; 10.1182-2022015601_bloodbld2022015601-suppl1.xlsx-Sheet1-Unnamed_157
Caption: Click here for additional data file
Genes (6): IL1RAP H4C2 TUBGCP5 SPRR3 RAB33B CLCNKB

Column: bloodBLD2022015601-suppl1.xlsx-Sheet1-Unnamed_158; 10.1182-2022015601_bloodbld2022015601-suppl1.xlsx-Sheet1-Unnamed_158
Caption: Click here for additional data file
Genes (6): H4C5 TGM7 CLK2 SNX25 SPTA1 IL5RA

Column: bloodBLD2022015601-suppl1.xlsx-Sheet1-Unnamed_159; 10.1182-2022015601_bloodbld2022015601-suppl1.xlsx-Sheet1-Unnamed_159
Caption: Click here for additional data file
Genes (6): TTC29 IL12A SSR2 CATSPER2 H4C13 PLK3

Column: bloodBLD2022015601-suppl1.xlsx-Sheet1-Unnamed_160; 10.1182-2022015601_bloodbld2022015601-suppl1.xlsx-Sheet1-Unnamed_160
Caption: Click here for additional data file
Genes (6): XCL2 IMPDH2 NIPA1 H4C7 CNN3 MND1

Column: bloodBLD2022015601-suppl1.xlsx-Sheet1-Unnamed_161; 10.1182-2022015601_bloodbld2022015601-suppl1.xlsx-Sheet1-Unnamed_161
Caption: Click here for additional data file
Genes (6): DHX16 CNR2 VPS72 IRAK2 SLC10A7 PLA2G4E

Column: bloodBLD2022015601-suppl1.xlsx-Sheet1-Unnamed_162; 10.1182-2022015601_bloodbld2022015601-suppl1.xlsx-Sheet1-Unnamed_162
Caption: Click here for additional data file
Genes (6): TRIM69 B3GALT4 TKTL2 COL8A2 THBS3 ITGA9

Column: bloodBLD2022015601-suppl1.xlsx-Sheet1-Unnamed_163; 10.1182-2022015601_bloodbld2022015601-suppl1.xlsx-Sheet1-Unnamed_163
Caption: Click here for additional data file
Genes (5): USP38 TCHH COL9A2 ITGB5 SYNGAP1

Column: bloodBLD2022015601-suppl1.xlsx-Sheet1-Unnamed_164; 10.1182-2022015601_bloodbld2022015601-suppl1.xlsx-Sheet1-Unnamed_164
Caption: Click here for additional data file
Genes (6): ITIH1 COL11A1 MGARP TNR WHR1 TERB2

Column: bloodBLD2022015601-suppl1.xlsx-Sheet1-Unnamed_166; 10.1182-2022015601_bloodbld2022015601-suppl1.xlsx-Sheet1-Unnamed_166
Caption: Click here for additional data file
Genes (5): FHDC1 ITIH4 H3C7 COPA TPM3

Column: bloodBLD2022015601-suppl1.xlsx-Sheet1-Unnamed_167; 10.1182-2022015601_bloodbld2022015601-suppl1.xlsx-Sheet1-Unnamed_167
Caption: Click here for additional data file
Genes (5): CPT2 H2AC11 TMCO5A CCT3 ITPR1

Column: bloodBLD2022015601-suppl1.xlsx-Sheet1-Unnamed_168; 10.1182-2022015601_bloodbld2022015601-suppl1.xlsx-Sheet1-Unnamed_168
Caption: Click here for additional data file
Genes (6): CR1 PRMT9 KNG1 ZSCAN29 TUFT1 H2BC11

Column: bloodBLD2022015601-suppl1.xlsx-Sheet1-Unnamed_169; 10.1182-2022015601_bloodbld2022015601-suppl1.xlsx-Sheet1-Unnamed_169
Caption: Click here for additional data file
Genes (6): CR1L TTBK2 WDR46 DDX60L KPNA1 TNFSF4

Column: bloodBLD2022015601-suppl1.xlsx-Sheet1-Unnamed_170; 10.1182-2022015601_bloodbld2022015601-suppl1.xlsx-Sheet1-Unnamed_170
Caption: Click here for additional data file
Genes (6): UCK2 ZBTB22 CR2 KPNA4 NAF1 CDAN1

Column: bloodBLD2022015601-suppl1.xlsx-Sheet1-Unnamed_171; 10.1182-2022015601_bloodbld2022015601-suppl1.xlsx-Sheet1-Unnamed_171
Caption: Click here for additional data file
Genes (6): LAMB2 CRABP2 PPT2 STRC USF1 WDR17

Column: bloodBLD2022015601-suppl1.xlsx-Sheet1-Unnamed_172; 10.1182-2022015601_bloodbld2022015601-suppl1.xlsx-Sheet1-Unnamed_172
Caption: Click here for additional data file
Genes (5): DAP3 SCLT1 RPSA MDC1 CRP

Column: bloodBLD2022015601-suppl1.xlsx-Sheet1-Unnamed_173; 10.1182-2022015601_bloodbld2022015601-suppl1.xlsx-Sheet1-Unnamed_173
Caption: Click here for additional data file
Genes (6): OTUD7A ZSCAN12 C4orf33 CRYZ PIP5K1A LPP

Column: bloodBLD2022015601-suppl1.xlsx-Sheet1-Unnamed_174; 10.1182-2022015601_bloodbld2022015601-suppl1.xlsx-Sheet1-Unnamed_174
Caption: Click here for additional data file
Genes (6): SLC17A4 LSAMP PABPC4L SPRED1 CSF1 TAGLN2

Column: bloodBLD2022015601-suppl1.xlsx-Sheet1-Unnamed_175; 10.1182-2022015601_bloodbld2022015601-suppl1.xlsx-Sheet1-Unnamed_175
Caption: Click here for additional data file
Genes (6): PGBD4 ZFP42 ANXA9 LTF CSF3R TRIM10

Column: bloodBLD2022015601-suppl1.xlsx-Sheet1-Unnamed_176; 10.1182-2022015601_bloodbld2022015601-suppl1.xlsx-Sheet1-Unnamed_176
Caption: Click here for additional data file
Genes (6): FLOT1 MAPDA TM4SF1 CSRP1 RGS5 SPATA4

Column: bloodBLD2022015601-suppl1.xlsx-Sheet1-Unnamed_177; 10.1182-2022015601_bloodbld2022015601-suppl1.xlsx-Sheet1-Unnamed_177
Caption: Click here for additional data file
Genes (6): EXD1 SLC17A2 BLZF1 CTBS MAP4 ENPP6

Column: bloodBLD2022015601-suppl1.xlsx-Sheet1-Unnamed_178; 10.1182-2022015601_bloodbld2022015601-suppl1.xlsx-Sheet1-Unnamed_178
Caption: Click here for additional data file
Genes (5): CTH FSIP1 MBNL1 ASB5 VAMP4

Column: bloodBLD2022015601-suppl1.xlsx-Sheet1-Unnamed_179; 10.1182-2022015601_bloodbld2022015601-suppl1.xlsx-Sheet1-Unnamed_179
Caption: Click here for additional data file
Genes (6): MCM2 PRSS16 PEA15 ZNF827 RHOV CTPS1

Column: bloodBLD2022015601-suppl1.xlsx-Sheet1-Unnamed_180; 10.1182-2022015601_bloodbld2022015601-suppl1.xlsx-Sheet1-Unnamed_180
Caption: Click here for additional data file
Genes (6): B4GALT3 UBR1 MELTF BTN3A3 SH3D19 CTSE

Column: bloodBLD2022015601-suppl1.xlsx-Sheet1-Unnamed_181; 10.1182-2022015601_bloodbld2022015601-suppl1.xlsx-Sheet1-Unnamed_181
Caption: Click here for additional data file
Genes (5): BTN2A2 MITF ADAM15 CTSK PATL2

Column: bloodBLD2022015601-suppl1.xlsx-Sheet1-Unnamed_182; 10.1182-2022015601_bloodbld2022015601-suppl1.xlsx-Sheet1-Unnamed_182
Caption: Click here for additional data file
Genes (5): CTSS PFDN6 CREG1 LPCAT4 MLF1

Column: bloodBLD2022015601-suppl1.xlsx-Sheet1-Unnamed_183; 10.1182-2022015601_bloodbld2022015601-suppl1.xlsx-Sheet1-Unnamed_183
Caption: Click here for additional data file
Genes (6): MLH1 SPMIP2 HMGN4 CYP2J2 PLA2G4F CD84

Column: bloodBLD2022015601-suppl1.xlsx-Sheet1-Unnamed_184; 10.1182-2022015601_bloodbld2022015601-suppl1.xlsx-Sheet1-Unnamed_184
Caption: Click here for additional data file
Genes (6): TRIM38 CYP4A11 SELENBP1 MME DCLK2 LRRC57

Column: bloodBLD2022015601-suppl1.xlsx-Sheet1-Unnamed_185; 10.1182-2022015601_bloodbld2022015601-suppl1.xlsx-Sheet1-Unnamed_185
Caption: Click here for additional data file
Genes (6): UBD NUTM1 TNFSF18 MOBP CYP4B1 TRIM60

Column: bloodBLD2022015601-suppl1.xlsx-Sheet1-Unnamed_186; 10.1182-2022015601_bloodbld2022015601-suppl1.xlsx-Sheet1-Unnamed_186
Caption: Click here for additional data file
Genes (5): FREM3 MPZL1 DAB1 CD200 AGPAT1

Column: bloodBLD2022015601-suppl1.xlsx-Sheet1-Unnamed_187; 10.1182-2022015601_bloodbld2022015601-suppl1.xlsx-Sheet1-Unnamed_187
Caption: Click here for additional data file
Genes (6): SLC24A5 MST1 SH2D2A MMAA TSBP1 CD55

Column: bloodBLD2022015601-suppl1.xlsx-Sheet1-Unnamed_188; 10.1182-2022015601_bloodbld2022015601-suppl1.xlsx-Sheet1-Unnamed_188
Caption: Click here for additional data file
Genes (5): SLC17A3 TBX19 MST1R RBM46 DBT

Column: bloodBLD2022015601-suppl1.xlsx-Sheet1-Unnamed_189; 10.1182-2022015601_bloodbld2022015601-suppl1.xlsx-Sheet1-Unnamed_189
Caption: Click here for additional data file
Genes (5): OR4N4 FCGR2C C4orf46 GADD45A MUC4

Column: bloodBLD2022015601-suppl1.xlsx-Sheet1-Unnamed_190; 10.1182-2022015601_bloodbld2022015601-suppl1.xlsx-Sheet1-Unnamed_190
Caption: Click here for additional data file
Genes (5): MYD88 EHMT2 DDOST TIGD4 PRPF3

Column: bloodBLD2022015601-suppl1.xlsx-Sheet1-Unnamed_191; 10.1182-2022015601_bloodbld2022015601-suppl1.xlsx-Sheet1-Unnamed_191
Caption: Click here for additional data file
Genes (6): MYL3 TSLIG3B TMEM154 ARHGEF2 TRIM31 DHX9

Column: bloodBLD2022015601-suppl1.xlsx-Sheet1-Unnamed_192; 10.1182-2022015601_bloodbld2022015601-suppl1.xlsx-Sheet1-Unnamed_192
Caption: Click here for additional data file
Genes (6): MYLK DHCR24 PLA2G4D BTN3A2 DEDD TMEM192

Column: bloodBLD2022015601-suppl1.xlsx-Sheet1-Unnamed_193; 10.1182-2022015601_bloodbld2022015601-suppl1.xlsx-Sheet1-Unnamed_193
Caption: Click here for additional data file
Genes (5): RWDD4 DIO1 NCK1 GPR52 BTN3A1

Column: bloodBLD2022015601-suppl1.xlsx-Sheet1-Unnamed_194; 10.1182-2022015601_bloodbld2022015601-suppl1.xlsx-Sheet1-Unnamed_194
Caption: Click here for additional data file
Genes (6): BTN2A1 PRIMPOL GOLGA6L1 AIM2 NDUFB4 DPH2

Column: bloodBLD2022015601-suppl1.xlsx-Sheet1-Unnamed_195; 10.1182-2022015601_bloodbld2022015601-suppl1.xlsx-Sheet1-Unnamed_195
Caption: Click here for additional data file
Genes (6): TRIML2 NRM NDUFB5 DPT RASAL2 GOLGA8G

Column: bloodBLD2022015601-suppl1.xlsx-Sheet1-Unnamed_196; 10.1182-2022015601_bloodbld2022015601-suppl1.xlsx-Sheet1-Unnamed_196
Caption: Click here for additional data file
Genes (5): ELMOD2 NKTR ADAMTS4 DPYD DDAH2

Column: bloodBLD2022015601-suppl1.xlsx-Sheet1-Unnamed_197; 10.1182-2022015601_bloodbld2022015601-suppl1.xlsx-Sheet1-Unnamed_197
Caption: Click here for additional data file
Genes (5): OGG1 CCDC110 OR2B6 PRDX6 DR1

Column: bloodBLD2022015601-suppl1.xlsx-Sheet1-Unnamed_198; 10.1182-2022015601_bloodbld2022015601-suppl1.xlsx-Sheet1-Unnamed_198
Caption: Click here for additional data file
Genes (5): E2F2 MFSD8 OR12D2 OPA1 SLC25A44

Column: bloodBLD2022015601-suppl1.xlsx-Sheet1-Unnamed_199; 10.1182-2022015601_bloodbld2022015601-suppl1.xlsx-Sheet1-Unnamed_199
Caption: Click here for additional data file
Genes (5): ECE1 KIAA0040 CYP4V2 OR11A1 CLDN11

Column: bloodBLD2022015601-suppl1.xlsx-Sheet1-Unnamed_202; 10.1182-2022015601_bloodbld2022015601-suppl1.xlsx-Sheet1-Unnamed_202
Caption: Click here for additional data file
Genes (6): POTEB SETDB1 RNF175 PAK2 EDN2 OR2H1

Column: bloodBLD2022015601-suppl1.xlsx-Sheet1-Unnamed_206; 10.1182-2022015601_bloodbld2022015601-suppl1.xlsx-Sheet1-Unnamed_206
Caption: Click here for additional data file
Genes (5): NR1I3 EFNA3 PDHB PRSS48 C6orf15

Column: bloodBLD2022015601-suppl1.xlsx-Sheet1-Unnamed_207; 10.1182-2022015601_bloodbld2022015601-suppl1.xlsx-Sheet1-Unnamed_207
Caption: Click here for additional data file
Genes (5): ANKRD37 EFNA4 ABT1 PFKFB4 SCAMP3

Column: bloodBLD2022015601-suppl1.xlsx-Sheet1-Unnamed_209; 10.1182-2022015601_bloodbld2022015601-suppl1.xlsx-Sheet1-Unnamed_209
Caption: Click here for additional data file
Genes (5): EPHA2 TRIM61 HAX1 SERPINI1 CCDC9B

Column: bloodBLD2022015601-suppl1.xlsx-Sheet1-Unnamed_215; 10.1182-2022015601_bloodbld2022015601-suppl1.xlsx-Sheet1-Unnamed_215
Caption: Click here for additional data file
Genes (5): BTNL2 PLOD2 NES EPHA8 CFAP96

Column: bloodBLD2022015601-suppl1.xlsx-Sheet1-Unnamed_217; 10.1182-2022015601_bloodbld2022015601-suppl1.xlsx-Sheet1-Unnamed_217
Caption: Click here for additional data file
Genes (6): MLLT11 GALNTL6 VARS2 DUOXA2 PLSCR1 EPHX1

Column: bloodBLD2022015601-suppl1.xlsx-Sheet1-Unnamed_218; 10.1182-2022015601_bloodbld2022015601-suppl1.xlsx-Sheet1-Unnamed_218
Caption: Click here for additional data file
Genes (5): PLXNA1 FRG2 LSM2 EPRS1 SLC27A3

Column: bloodBLD2022015601-suppl1.xlsx-Sheet1-Unnamed_222; 10.1182-2022015601_bloodbld2022015601-suppl1.xlsx-Sheet1-Unnamed_222
Caption: Click here for additional data file
Genes (5): DUSP12 GOLGA8B GPSM3 EXTL1 PPARG

Column: bloodBLD2022015601-suppl1.xlsx-Sheet1-Unnamed_223; 10.1182-2022015601_bloodbld2022015601-suppl1.xlsx-Sheet1-Unnamed_223
Caption: Click here for additional data file
Genes (6): PPP1R2 C4orf51 VPS45 FKBPL EIF2AK4 EXTL2

Column: bloodBLD2022015601-suppl1.xlsx-Sheet1-Unnamed_226; 10.1182-2022015601_bloodbld2022015601-suppl1.xlsx-Sheet1-Unnamed_226
Caption: Click here for additional data file
Genes (5): PRKCD ATF6 F5 CKMT1A ZNF322

Column: bloodBLD2022015601-suppl1.xlsx-Sheet1-Unnamed_227; 10.1182-2022015601_bloodbld2022015601-suppl1.xlsx-Sheet1-Unnamed_227
Caption: Click here for additional data file
Genes (5): PRKCI RPP21 F13B SERINC4 POGZ

Column: bloodBLD2022015601-suppl1.xlsx-Sheet1-Unnamed_228; 10.1182-2022015601_bloodbld2022015601-suppl1.xlsx-Sheet1-Unnamed_228
Caption: Click here for additional data file
Genes (5): FAAH SYT11 PROS1 ATAT1 C15orf62

Column: bloodBLD2022015601-suppl1.xlsx-Sheet1-Unnamed_230; 10.1182-2022015601_bloodbld2022015601-suppl1.xlsx-Sheet1-Unnamed_230
Caption: Click here for additional data file
Genes (5): RPRD2 PHGR1 ZSCAN16 FCER1A PSMD2

Column: bloodBLD2022015601-suppl1.xlsx-Sheet1-Unnamed_232; 10.1182-2022015601_bloodbld2022015601-suppl1.xlsx-Sheet1-Unnamed_232
Caption: Click here for additional data file
Genes (5): NCSTN FHIP1A PTPRG SLC44A4 FCGR1A

Column: bloodBLD2022015601-suppl1.xlsx-Sheet1-Unnamed_235; 10.1182-2022015601_bloodbld2022015601-suppl1.xlsx-Sheet1-Unnamed_235
Caption: Click here for additional data file
Genes (5): FCGR2B RAB5A RUSC1 LY6G6C CLDN24

Column: bloodBLD2022015601-suppl1.xlsx-Sheet1-Unnamed_243; 10.1182-2022015601_bloodbld2022015601-suppl1.xlsx-Sheet1-Unnamed_243
Caption: Click here for additional data file
Genes (5): FOXD2 RFC4 OR2B2 LCE2B GOLGA6L6
